Paper: PMC10637043
Source: Rummagene, which extracts columns of genes from supplementary tables. Genes are given as human symbols even where the study used another organism, and not in the table's order.

Column: jjad084_suppl_supplementary_file_s3.xlsx-Feat_Importances_All_Genes-Feature_importances_and_Mann_whitney_U_p-value_between_CD_and_UC_distributions_random_forest_classifier_using_all_genes
Caption: 1 and 2, respectively, [all feature importance values for all ML models available in **Supplementary File 3**]  Click here for additional data file
Genes (1184): HACD3, BAHCC1, VWA5B1, TTC7A, ALDH18A1, CNGA1, MORN2, EIF2S3, MS4A6E, LRRC2, CHST1, ATXN1, CCDC188, PCDHB6, CWF19L1, C2orf76, EPSTI1, TMPRSS3, GLRX5, METTL18, RABL2A, MYO1E, LONRF2, TANC2, KRTAP7-1, UGT1A8, GBP3, SURF6, LRR1, PIAS4, ANKS1B, PDIA6, ZNF282, GPX6, METTL22, TMEM120A, KLHL27, FASN, PMEL, BOP1, ADAMTS8, EPHA2, MAGI1, PMM2, DSPP, GSTP1, CFAP45, ERAP2, RAD23B, TOPBP1, CHIT1, TXNDC16, GSDMA, ERAP1, SLC22A24, MRPL57, DOK7, CALB2, FZD7, IL22RA1, CPXM1, PEAK1, CAV3, IGF2R, ZGRF1, SLC17A7, DHX57, LEPR, RAN, PIGV, KRT74, EML2, HELZ2, LACTB2, PLEKHH1, E2F4, CEP290, ZNF180, ACOXL, OTOR, N4BP2, TRERF1, SHROOM3, GAL3ST1, SARDH, PTGFRN, BIRC6, MYORG, ADCK1, FARP2, KCNMB3, BMP2, MINAR1, CD33, SLC44A1, ZNF749, TNNI2, CDH3, CLTCL1, RUSC2, PPRC1, BMP8A, RFX7, RIPOR3, PLSCR1, EIF4G1, AMTN, SFRP2, ANAPC2, PLCG2, TBC1D26, SERPINA7, USP40, ATP7B, POLE4, NPS, TMEM86A, ATP2A1, TRPM6, WNK2, TBX15, KBTBD13, MYBBP1A, STRN3, DNAH17, CLEC3B, NOTCH1, SLC12A9, KIF1A, DDX4, LHX5, MAST1, TLCD3B, LARP4, GGT1, PAPPA, TAF6L, MCM10, CCER1, TM6SF2, ZKSCAN2, DHRS7C, YDJC, SLC67A2, ATM, DTX2, SEC14L4, CCDC122, TSPAN8, TMEM35B, PLCZ1, OTOA, ADPRM, CDC42EP2, SCLT1, NDUFAF1, TYK2, ARL10, NEK1, ATR, TMEM8B, SLC2A4RG, TKT, PMP2, G2E3, NUDT22, PRND, PLCG1, CHAT, EGFLAM, ANKRD52, CHRNA9, LRRCC1, LCP2, FBXO4, AP5B1, TRAF3IP2, WDR88, ACTL7B, NUCB1, ITGA1, HSPA6, CATSPERT, THNSL2, CARMIL2, GLI3, ARHGAP1, STX2, LRRC34, TBKBP1, UQCRH, CD109, MALRD1, KATNAL2, UGT8, PATJ, CHCHD6, SGCD, ACSM4, PDZD7, NAALADL2, HERC1, ZFAND2B, OTULIN, ANK2, SENP5, DNHD1, PLEKHG3, AADACL3, AKR7A3, FAM151A, SPATS2L, RBP5, CCDC33, CYC1, BPIFB4, MYOM3, RNF152, SP100, CD248, EFCAB8, C19orf33, CRISP2, ATP6V1B2, COL7A1, ACOT4, CFAP100, OSCP1, PDZD8, PRR14L, MYO18B, ZNF608, OR52E6, SGSM3, SPEF2, TMEM51, PCDHA4, DLGAP1, EXOC3L1, KIAA1328, ACTN3, RFLNA, LCP1, CYP2C18, TSC2, RSPH3, PALM, TWF1, ROBO2, DCDC2B, ZNF107, C19orf38, DNAJC11, PPFIA1, GAREM2, JAM2, TSEN15, CFAP77, RYR1, CHRM1, MCPH1, CD74, BNC2, CERCAM, TAPBPL, PLA2G4E, NMUR2, PAMR1, CLCA1, HEXD, GTF2E1, KLHL38, SEC14L3, RBM28, AGTR1, TMEM109, HOXB1, ZBTB38, EPHX2, LCORL, BRINP2, HHAT, LY75, KLHDC7A, CHD1, ODAD1, C6orf52, IL31RA, LECT2, DNASE1L3, RORB, GC, CFAP61, MRPL38, ANO8, CD52, HOXB9, PLA2G2D, ALG8, KCNK10, ZNF3, MYH9, ATP6V1A, TMEM31, FLNB, TXNDC12, ZNF304, SLAMF8, MOCS1, TBC1D31, OBSL1, MRC1, STK11IP, CYP39A1, TPSG1, ADGRA1, QPRT, CCDC178, CRELD2, GALNT8, ZNF324B, PXDNL, EPB41L4A, SCRT2, LINGO4, MIOX, OR52E5, SDCBP2, ALDH1L1, SALL2, KIAA0753, TMEM70, NLGN3, PACSIN2, TSPOAP1, NEFH, FAM194C, SLC38A12, STEAP3, EPS8L3, PCDHGA11, GRK5, ANKRD27, COL5A1, EPHA8, TRAK1, SCAF1, EID3, BRD8, ZNF276, POLQ, PRNP, ARK2N, IL6ST, NNT, CTU1, ZDHHC1, RGCC, PER3, CAPN15, ZNF687, LYZ, OR2AP1, TCHH, SYNDIG1L, SAXO1, SRSF9, SRRM2, LGI2, ZNF543, LMAN1L, THSD4, RDH8, ADAMDEC1, CENPT, ADGRD1, MRPL36, FYCO1, CPD, RECQL5, SPINT4, STK40, ESPNL, GSTZ1, BNIPL, NEURL4, RBM23, PTGER1, AAK1, LIPI, MAP3K11, MOS, COA7, COL27A1, SLX4, ENG, EEF1AKMT4, ATAD2B, STPG1, C7orf57, IL17F, GPHB5, TMCO2, LEMD1, ANKRD33, CENPE, AARD, EML5, ODF1, AGAP3, ZBTB8A, GOLGA3, SMC6, SETBP1, TMEM106B, EPHA3, AQP12A, DLX4, TTC21A, IFNK, PDE6G, IPO4, MAPT, CFAP99, ABI3, NPHS1, CABIN1, ZC3H4, ZMYM4, EDC4, EXOC6, EXOC3L4, TRIP11, TMEM82, LPAR6, ROBO1, ELN, SPTSSB, CCDC88A, EEF1AKMT3, CYP1A1, PDGFRB, TRIM63, TOP3B, ITPKA, RSRP1, PLCL1, TSNAXIP1, RHPN2, ADAMTSL4, C5orf52, DPYD, PLEKHG5, FYN, MEIG1, FCRLB, PPL, WDR47, VNN2, DMTF1, PPP4R2, GPT, C10orf95, CILP, CAPN8, RASL10A, SMIM33, TDG, CCDC30, FSTL5, SASH1, POLB, TGFB1, GFRAL, KALRN, ZNF527, ALPP, EVC, KLHL33, RPS6KL1, APIP, NFKBIE, TAAR9, IFT81, TMEM214, ANKRD12, TLR4, STX17, NEURL2, DEFB119, WASL, HSF4, ZSCAN20, ACOX3, RPUSD2, QSER1, NKX6-2, FRMPD1, ZRANB3, MAP4K5, TNFAIP6, ACACB, BTN2A1, PRTG, TMEM247, PPP2R2D, SHCBP1L, CCDC69, CRYBG1, ALLC, AFMID, MAVS, CHD6, NLRP5, INSRR, JRK, CHD7, NRIP1, RGS7BP, THBS2, SST, TMEM200C, GCFC2, CUEDC1, DDRGK1, ALDH4A1, GPHN, PNMA8B, ATPAF2, MINDY2, SP5, PPP6R2, MYO5B, GJE1, RSPO1, MYOZ3, TEX101, DISP2, ENPP1, ZNF740, SEMA4A, DHDDS, RREB1, TMEM120B, OVCH1, PTPN3, ULK4, ASCC3, UQCR10, CNTLN, FABP1, ZMAT4, C1orf210, CARD11, MFF, ZC2HC1A, PCDHGA6, ITGA7, IGIP, JUP, PAM, CFAP90, RTP2, NCAPG, TSHZ1, CINP, SLC2A6, C1orf74, DLAT, DTHD1, LRP1, ENTHD1, TTYH2, POLI, KNDC1, METTL17, BPIFB2, EIF2S3B, EHBP1, ARL2BP, CCDC9B, ZWILCH, AASS, SYCE3, NIPBL, CPA5, MTMR4, ZNF254, BCAR3, SLC5A9, CNPY3, CLDN18, PROSER3, SLC2A2, PLEKHH2, DYNLT5, MFHAS1, HRC, OTUD7B, SPACA6, B4GALNT1, ACSM2A, PCDHGA3, MYO3A, GABPB2, USP6NL, FCER1G, OSBPL10, RSPH4A, DNAH10, SKOR1, STAB1, MYCT1, SEC23B, PRMT9, LUZP1, BICDL2, BAIAP2L2, TRPM3, IGSF1, SAAL1, ARHGEF10L, RNF212B, EDEM3, TMA16, ASCC2, TEX55, OR56A5, ADAMTS3, FAM13B, SAT2, AKIP1, TCERG1L, CSF2RA, FUT3, EFCAB13, NEUROG3, A3GALT2, TMEM17, RIPK3, CSF1R, SEPTIN9, SIPA1L3, AKR1E2, ZNF598, RGMA, TNKS, COL6A6, TEKT5, ZNF793, ACOT11, SMIM20, UBAP2L, LRCH1, POLR1C, C1orf167, NEUROD1, CX3CR1, IFT70A, DPY19L2, ZZEF1, KRT27, PITPNM3, RFPL1, LCE1F, DUOX1, GLT8D2, ASPM, ANO1, CIMIP2B, NOL7, QRSL1, SLC6A2, OLA1, SPINK6, CAMKK2, ALAD, SPMIP11, DBN1, ARHGAP25, ZNF169, NOP10, RRP7A, WDR18, MAP1A, CADM1, KCP, HTR1B, HEATR1, PCM1, HMCN2, CCN1, MTUS1, MYH13, KRT8, ACSM3, FAM180A, PER2, PSMB5, IFT74, TYRO3, CNOT12, TCEANC2, CERK, CMTM6, ADPRHL1, LMNB2, GINS1, FBLN2, MS4A4A, LRRC55, CACNA1E, FGF5, ARL5C, MMP15, SDK2, TIMD4, PLEKHO2, KIAA1549, FCHO1, ITPRIPL2, MBOAT1, A4GNT, DMP1, CETN3, RAB5B, PLS1, COL15A1, NCLN, SLC28A1, EIF2AK4, CLDN22, MAP3K15, GBP5, RHBG, PTCD1, CNOT10, NOD2, JMJD4, CGN, TUBB2A, CEP89, UQCC6, UBQLN4, SPOUT1, ELL2, ADAR, TSPAN6, SELE, PATE1, NKAIN4, MRPL28, SYT14, TRIM64C, DGKQ, ADAMTS20, CCDC141, CETP, COL4A3, EPCAM, STX4, POM121L2, FLYWCH1, GTPBP8, LAMA1, ACKR3, TBC1D19, DSG1, MOGS, C5orf46, CLGN, FAM124A, SMLR1, DGCR8, ALPG, TUT7, FGD6, PJA1, OR52N2, SEL1L, ADCK5, PPP4R3B, ADAMTS10, FBRS, TRO, ZNF79, DEFB127, ZNF626, TTC22, HELB, CCDC34, TIAM1, KRTAP11-1, CFAP58, THG1L, GPSM1, DNAJC13, TSPAN10, POLL, PZP, MCM7, MFSD6L, ZNF530, SMTN, CHAC1, ARG1, PCDHA8, NRN1L, NPHP4, CHI3L2, DYSF, DCLRE1C, DUSP1, PYGB, NCOA1, APOBEC3G, CYP4B1, RASAL1, ANAPC16, DDX10, FUCA2, NEFM, EXPH5, TRUB1, TNNT2, ADGRG1, ADGRL1, YIF1A, TACR3, SLC39A4, ABCC8, ZNF808, RTN4RL1, PCLO, NAAA, SAC3D1, SPATA16, PON2, VEZT, CSNK1A1L, GRIN3A, MPRIP, PRRC2C, MMAA, BPIFB3, NBEAL2, GASK1A, MYO18A, SPATC1L, SLC4A2, H6PD, TMED7, TUBB3, SORCS3, MGAT2, DNAJB11, DDIT4L, ZNF577, SIDT1, CLRN3, PLCB4, SLC14A2, FBXO47, SV2C, AMPH, ETV3L, CCM2L, OR52N4, DEGS2, PPP1R3A, FAIM, MTCL1, TTBK1, SLC5A1, PDE3B, ZNF800, CASP7, MYO7B, ATP5PO, SLC35E3, MTG2, HCK, STARD7, SLC17A9, INTS8, ODF4, LCAT, ARL13B, FSIP2, TOR1A, SLC28A2, ARHGEF7, CCT3, FLT1, MRPS6, KRIT1, RPL3L, OTOF, PHYH, SLC24A4, ALKBH3, AKR7L, ADAMTS1, DVL3, COL5A3, TMEM71, ZNF678, DNAH8, EPX, ZNF681, ABCA5, OR52E8, CD177, IL27, DHDH, PRSS36, VWDE, LAMC3, LEKR1, FAM217A, CSRNP3, APOL1, PKHD1L1, GHRL, KIF21B, PHPT1, FAT4, PSMB7, NOC2L, FAH, ARID1B, ILDR2, ZNF732, EPN3, GNRH1, ATAD3C, CNTRL, MYADML2, NSUN7, EEA1, HIPK2, LAD1, SERPINB11, MX2, SLC10A2, ADORA3, CEMIP2, C11orf24, SOAT1, CD2BP2, CFAP141, GEMIN6, PDZD2, SPINK2, TMEM273, MROH7, COQ4, MYCBP2, ATRN, CRB2, GAPDHS, PCDHB7, TCF7L2, PYHIN1, OVCH2, ERN2, IER5, MMP8, AMBP, TNFAIP3, WDFY4, GFAP, RNF225, TRAPPC10, CD276, NRG2, KRT71, MEDAG, NPR3, PCYOX1L, ADAT1, CCDC85A, PIKFYVE, CLIP1, MROH1, GPAA1, CTNNAL1, TNK2, CAND2, ZNRF4, LGALS13, TRPA1, SMAD3, NPR1, PLK3, EFL1, NOL9, CD34, KLK1, ZNF737, FAM184B, FYB1, ANPEP, TTC36, RIPOR1, PIGF, TMEM216, TGFA, ARHGAP22, TNIP3, CAV2, ABO, ZNF30, KIF1B, ACSS2, AMT, CNKSR1, CELA1, ZFYVE27, USP18, PHC2, MTTP, OR52A1, SPATA31F1, PIAS3, INAVA, CDC42BPA, NPC1, METTL24, SLC52A1, VXN, DYNC2LI1, IDNK, BAG3, FCER2, NEDD1, RPGRIP1, SEZ6, VCAN, VMO1, FAM114A1, PRPH, PLCE1, LYLDT1, PHF1, NUP88, KIAA1614, PTX4, SPNS3, ERGIC3, CRISPLD2, TBC1D32, GSN, VPS41, DNMT3A, HDX, DNAH1, RHNO1, CASP8, PFKM, CIMAP2, ABI3BP, RHCG, TECPR2, MFRP, GTF2E2, ANXA9, ECT2L, OR52N1, UFSP1, PITPNM1, RNF125, VEPH1, CYP2C19, TPD52L3, CCDC13, SPAG7, TRABD2A, NUCB2, CNTN6, ZFHX4, QRICH1, HOXC4, HIVEP2, ACTR8, IGSF10, ZBED5, APAF1, URAD, KRTAP15-1, CHRND, APOBEC3H, RGSL1, PDE6C, NR2E1, PKD1L3, CCDC32, ENPEP, LPL, ERCC2, MAML2, GARIN1A, ARHGEF15, AQP1, DOCK6, RIOK1, DMXL1, ZBED6, CCSAP, TSLIG2, CC2D1A, EXOSC3, CCDC39, CFAP206, MICAL1, VPS37A, DHODH, TMEM225, IQSEC1, LRRC25, MACC1, BRD3, ZNF292, FRMPD3, DKK2, SPARC, ROBO3, UGT2A1, ZNF534, GAB4, ARMS2, RPUSD4, ZNF80, IRGM, NINJ1, ZFHX3, USP38, LRCH4, TYRP1, ERCC8, DHX33, PAK5, SRBD1, MET, PLA2G3, NHLRC1, BHLHE22, GCNT2, CCL8, CIT, JAG1, SPATS2, PLXNA3, BCAS1, NPSR1, CAPZA1, ZNF521, MPP4, PNPLA2, CLEC17A, DNAH7, TESK1, TSLIG3C, ADCY8, ABLIM1, SLF2, ANK1, SLC38A2, SHLD2, RELN, HSD17B14, ABCB9, RANBP2, PEX16, SH2D3A, PPARG, ELAC1, PTPN22, HTRA2, ACOT8, USP35, TMEM126A, SPATA22, TMEM255B

Column: jjad084_suppl_supplementary_file_s1.xlsx-HTGEdgeSeq_Autoimmune_Genes-A2M
Caption: were present on a remapped list of genes identified as false-positives in diagnostic genomics23 [**Supplementary File 1**]  Click here for additional data file
Genes (1988): LNPEP, SERPINA1, KIR2DL5B, TNPO3, IL9R, SMIM20, CRCP, S100A7A, EIF3H, MS4A1, MAP4K2, LST1, CD24, CTSA, PRKDC, CDKN2A, RNF186, PSMA6, ACSL4, SRF, IFNA4, LEF1, MAP3K8, ACOT1, DHX9, WNK1, PPARD, UBE2L6, MYZAP, IFITM3, BCL2, CRYGD, GAB2, MTREX, IL18, NFKBIZ, MPZL1, EXOSC8, PNOC, LRRC41, CCR2, HHAT, SREBF1, CCR3, DAB2IP, PHRF1, SNAP23, KRT82, CD81, IL2RA, AGO1, CHUK, FAM81A, ADAM30, BDNF, SERPINA3, CCNH, RPL4, KLRB1, TTYH3, CCL7, ZNF532, CTSL, CTSZ, CMKLR1, PVR, TF, CD70, IFI35, ISG15, CDKN1A, SF3B3, CCL4, MLLT3, ZEB2, IDH2, SNX32, MTR, IRF5, VEGFA, DDX6, THEMIS, ITGB8, POU3F1, CYP7A1, SAMHD1, IL20RB, KNG1, CD55, ZFP36L1, RAP1A, DOCK2, COPS2, DDIT3, C4B, SELE, SAP30, TRIM63, SMAD5, BARD1, SMAD3, BIRC7, PROS1, NELL2, GTF2F2, OSMR, RASA3, ANXA1, KIR2DL1, BRF1, MAPK8IP2, SIGLEC5, MAF, TGFBR2, ATM, STAT5A, FCGR3A, IQCB1, IL10RB, ARL3, MMP2, CCL24, HBEGF, PAX5, APP, MAP2K7, SYN2, VNN2, RGS1, SELP, SBNO2, ENO1, SLAMF6, SMARCA4, INAVA, RIPK3, HLA-DPA1, IL2, POMC, SP1, ANXA2, NIBAN3, TEK, LPIN2, FOXP3, PIAS2, IRF9, LPIN1, GRB2, IP6K1, ADAMTS5, HLA-DQB2, IRGM, NFKB1, TCN1, NCBP1, ACE2, FOXC2, HLA-A, UBB, AKT1S1, SNCA, ATP6V1C2, PLD2, NRF1, SNRNP70, RASGRP1, OAS3, CD58, PLAU, RUNX1, PADI2, PPARG, HNRNPF, FOXG1, PRSS2, ABCA1, RSAD2, ADAM17, ANKRD55, CXCL3, PTGS2, SNAPC4, MAP3K14, CCL17, EPO, KRT1, KLRK1, UBASH3A, EGFR, SOX5, IL12RB1, CPT2, AIRE, AQP4, CSF3R, ARRB2, CTSO, FABP7, GNLY, NR3C1, C9, FOXN3, BATF, CCNE1, SOX4, TNFAIP6, OTUD7B, H2BC12, RPS6KA5, IRAK1, EXTL2, HLA-DRB3, FASLG, CAVIN2, IL31, PSIP1, MMP28, CARD11, MIF, CCL18, RELB, TASL, MSN, LILRB4, HSP90AA1, CCNB2, SLAMF1, HSP90B1, FADS3, APOA1, LRG1, KIR3DL1, MTMR14, NAA25, TLE3, ANKRD22, TRADD, EZR, MBD2, MPZ, GUCY1B1, GFI1, MAP3K1, FADD, MPV17L2, PKM, TIPE1, TRAF6, BMPER, FURIN, MACIR, TGFB3, STMN3, MAPK10, LRP1, TMBIM1, SNRPE, FABP2, TNFSF15, JRKL, IFI30, CD7, MAMSTR, KMT2A, LILRA5, CD151, PIGR, CD59, CD46, YWHAB, COG6, MAN2B1, IL3RA, P2RX7, TIRAP, ALOX5AP, ABCC8, CCL5, CPEB4, PDGFA, TRPT1, BCL10, TICAM1, ANK3, RRP1B, IFNA21, SYN1, IL23A, THBS1, CLEC4A, ACADL, SPAG4, PRKCB, IL17A, JAK1, HPCA, IL1RN, CARM1, SERPINB2, CD177, PTPN1, PRKAG2, ITGAE, ERBB3, TXK, CD38, TBKBP1, RXRG, IFITM1, GATA3, PARP1, BAD, PLEKHB2, DEXI, ENTPD1, MIDN, HELZ2, IFNLR1, PF4, SPP1, FABP5, MOS, PCK1, UCP1, NPM1, PTGDS, ETS2, RGS12, S100A9, HERC5, MAGED1, NLRP3, CARD9, TAB1, IL21R, MIP, CDKN1B, CD3G, ROCK2, CXCL11, CEP57, ANXA6, CX3CR1, IL18RAP, LBH, WWOX, GPR35, RRM2, VOPP1, IRAK4, ELN, CD8A, NKG7, VAMP3, CEACAM3, HDGFL3, EPS15L1, ANGPT1, LTA, PLTP, ZBTB16, CCNY, MAPK14, CSNK2B, CCL23, CLEC7A, G6PD, ANGPT2, PRM3, TSPAN33, LSP1, TAL1, LOXL2, CEP250, ERAP2, ZAP70, WNT10B, EXOSC2, C2, LCN1, CYLD, IFNB1, INPP5D, GBP2, CDK9, ID2, FCER1G, BCLAF1, USP21, IL1RAP, CREB1, IRF1, ODF1, CD96, GPR183, IRF2BP1, FIGNL1, TNFSF4, SERINC3, TNFRSF10A, DDAH1, ATR, SMAD7, POLR1C, MMP9, KLF4, IL13RA1, CD33, PPA1, ELAVL1, SEC14L1, RXRA, H2BC12L, TRAF1, MMP8, TNFSF8, CTNND1, TREM1, NKX2-3, CYBA, HLA-DRB4, RMI2, NUSAP1, STX4, HIRIP3, NFKB2, CDK6, TNFSF18, CTPS1, PRTN3, MIB2, CREB3L2, GCGR, ACSL1, PPP2R3A, EPOR, PLEKHG5, LTF, SLC27A1, ROCK1, LAMP1, HOXA9, PARK7, CSF2, S1PR5, STK26, LSM4, POU2F2, BRWD1, GSTO1, BTLA, MSH2, TRIB3, ACTL6A, RPL19, TNFSF9, CDKN1C, ORC2, PTEN, IL10RA, ATP5F1B, SELL, RAC1, RO60, GFAP, IGFBP5, S100A12, MAG, TLR6, CCNA2, PRKAA1, CDC6, OTULIN, TAB3, CFLAR, SQSTM1, RAB5A, KDM1A, IL32, JAZF1, PIM1, IL3, GRB14, WARS1, FOXO3, ACP3, JAG2, ACADM, ELK4, IFNAR1, CCNA1, DNMT3A, IL24, CD276, SCAMP3, SH2B1, PHACTR2, TRAT1, ICA1, C1orf53, UTP14C, SCD, FKBP5, HDAC3, MKNK1, GRK6, CDK4, GZMB, TRIM26, CBLB, CDK8, ACSL3, ABHD6, SOX8, PYHIN1, YTHDC1, IL17RA, TSLIG3B, CLEC4C, DACT1, IRF6, PRKCD, MICB, CAMK1G, UBA7, MMP19, FOSL1, ANGPTL1, LITAF, TAP1, VMP1, RCAN1, GSTM4, KIF21B, LY6E, LSM5, CCND3, BSN, ITGAX, SLC2A4RG, SOCS2, PTPRK, ADI1, SPAG5, STAT2, CDKN2B, HMGCS2, RBBP4, AHI1, AMIGO3, UBA52, IL20RA, ICAM1, KLC1, CCR4, RBM14, RAPGEF1, TNFRSF18, B2M, ESRRA, IKZF4, KAT2A, LILRB3, RIMBP3, GK, GTF2H4, PRSS53, LCP2, SLC27A4, DAP, SET, AHR, IRS2, C8G, CD68, LPXN, TCEA1, JMJD7-PLA2G4B, SH3BP2, LGALS3BP, NAMPT, MAPK8, CD22, ARHGEF1, DGKA, CRK, PLP2, AHSA1, CPA3, IFNW1, CD28, IRF2, CXCL2, GLP1R, RAB11FIP1, IFRD1, CDHR5, PADI4, CD164, GPI, LAMP3, VAV1, CLEC6A, FCER1A, CAV1, PIK3CD, ICAM3, KIR2DL5A, KEAP1, AKT3, ICAM5, SLAMF7, LGALS9, CX3CL1, SLC11A2, PNKD, C1QBP, FCRL5, FOS, PDCD2, B3GNT2, ZC2HC1A, SPINK1, IFNA2, HSPB1, CTSC, DIS3, UTP14A, PDGFRB, PMP22, MS4A4A, CCL16, CCR7, SNAP25, MAPK11, PRKCQ, S100A8, PLCH2, STUB1, MAP2K5, CIRSR, F13A1, CRP, PRDM1, NR1H3, MAP2K2, TNFAIP3, GBP1, PRR15L, H2AC6, UNC93B1, TSG101, HEXB, PLAUR, PTPN6, FOXP1, ITGAM, IGFBP3, SH2D1A, KBTBD8, HBP1, SURF1, MX2, TLR7, PRLR, TOB1, IFNL2, C3AR1, RABEP2, SGK1, FCRL4, CLTC, RAVER1, NFKBIA, SERPINA12, LYN, RHOA, NFKBIE, CEACAM4, CXCR1, C4A, IL26, PRND, MAP3K7, SHBG, CPT1B, TNF, IL1R1, NPRL2, NFATC2, ADAM33, TUBB4A, IL1B, CD1A, VAPA, DLK1, GCK, IFNA14, PPIA, GPX1, MLX, CELF2, NPTN, HS3ST6, AFF3, IFNL1, HLA-DMB, MBP, PECAM1, CST3, IDE, BUB1, ACKR1, HLA-F, ELP1, NFATC3, MECP2, DGAT1, NOTCH3, LYST, CCND2, APOC3, MST1R, MPO, INS, TRIM25, CARD16, NADSYN1, RPSA, ASPA, ACOXL, TAF1A, SNCG, TLR2, HDAC1, CCL21, CD86, USP18, MANBA, TLR9, TIMP3, AAMP, ACTR1B, YWHAZ, PLD3, RAB31, SDHA, DENND1B, EIF3K, TSC22D3, PRICKLE1, MRPL40, NFKBIB, ICAM2, CXCR2, MAP2K3, IFNGR1, MAPKAPK2, C19orf33, TUBD1, IL11RA, TXNIP, STAM, E2F1, ARHGAP30, PLCB2, MAPKAPK3, POLR1B, CD19, GRAP2, TP53, USF1, MMP3, CD163, PCK2, H2AC8, CCND1, HLA-DRA, HAVCR2, PDE4B, ERAP1, IFRD2, POLR2M, ZNF91, LCN2, ATG4B, ADAR, ITGB7, CLU, ITGB2, PDE4A, GPR84, RANGAP1, PLSCR1, PLAAT4, CDK11A, PLCG1, PXK, IFNA5, CD69, ARAF, HRAS, GHDC, OLR1, IFNG, OCIAD2, POLR3H, XCL2, NPEPPS, ABCB1, ADIPOQ, VWF, PTK2, HIF1A, MX1, EED, MBD3, TYROBP, FLT3LG, PRDX2, SMAD4, AGT, IGFALS, CREB3L4, PHTF1, PIK3C2B, F2R, DEFA4, PDCD5, MZB1, S1PR1, AP1S1, IL1A, TPO, CAPN1, STRADB, OAS1, FCRL3, PARP10, FUBP1, CD84, CCDC116, CYC1, ORMDL3, IFI44L, PTK2B, ABCF1, RFC2, IFIT2, PPARGC1B, PCLAF, KPNA2, IKBKG, SERPINA7, GSK3B, UCN2, PLCL2, IL17F, HLA-DQB1, IL33R, RPS6KB1, NFATC1, IL17D, CEBPG, NRAS, CD209, MED1, HLA-DOB, TLR5, FLRT1, TACC3, GPR65, POLR2A, NSF, XRCC6, TCIRG1, TAB2, CXCL1, DNASE1L3, IKZF3, ZBTB46, NPRL3, WDR33, RB1, LILRA3, KRT9, HCK, CD80, VSIR, LEPR, RBMS3, MUC1, GPX4, RUNX1T1, MMP11, ANG, TNFRSF14, PHGDH, NRBF2, PIK3CA, SLC9A8, SP140, CDKN2D, NFATC4, IL27RA, STK11IP, DDX24, UBE2L3, TNFRSF9, MMP13, ZFP90, AGO2, SERPINF1, FBP1, SEC16A, PRDX6, TSHB, C3, NOD1, HLA-B, MAML2, BRAF, SELPLG, DNAH12, IL15, S1PR4, HPRT1, FLI1, GTF2F1, PGK1, NXPE1, LGALS8, ACP5, IL19, CD1D, RNLS, HSH2D, ZDHHC20, AP1B1, APOE, MAP3K3, EDNRA, PTPN22, OAS2, ILK, FCMR, PLCL1, PLEK, TSPAN14, NR1D2, MRPS7, TFRC, IL6ST, MPL, SMG7, INPPL1, BANK1, TBK1, ETFDH, CD1B, CSF2RB, CAMK2D, SPRED2, AGER, ATP6V0C, IL4I1, FLT3, MAP4K4, BID, FCN1, ATG5, DDIT4, MALT1, NCF2, GPR18, XBP1, APEH, YY1, IL27, AP2M1, SGMS1, ZMIZ1, HLA-DOA, CASP1, KIR2DL2, TET2, BST2, BRD8, INPP5E, CD83, C1S, AP2A1, ERO1A, MYRF, CCRL2, SLC27A6, MEF2C, LTBP1, ADORA3, RNASEH2A, APCS, CDH11, EGF, ABCC3, NOTCH1, UBQLN4, LAMP5, IDH1, TLE5, ISG20, MAFF, LAG3, PARD3, POLI, TNFRSF17, CEBPB, SLC27A2, TELO2, RORA, TAGAP, SLC2A3, CASP5, NEUROD1, FCRL1, IL1R2, SLC30A7, HMGA1, C1QA, ICOSLG, TRAF3, TNFRSF21, C8B, CD2, TREX1, S100A7, YWHAE, GRK2, LSM6, RASSF5, TIMMDC1, FADS1, FN1, CYP4A11, GLIS3, H3-4, MAPK13, CDH2, PFKFB4, MYC, NCAM1, ARID5B, CMPK2, PNP, TRAF3IP2, YWHAH, TGFBR1, EIF3D, MAPK4, PITPNM2, STING1, CD40LG, ICOS, PET100, GART, TRIB1, ZEB1, NCK2, NFE2L1, RRAS2, GHR, IL21, ATF3, VAMP2, EMSY, ADCY3, KRT2, ATG16L1, ZNF831, RNF114, WDFY4, CXCR3, DLGAP5, TIMP1, GNA12, ALAS1, HMGB1, PPP2CB, XAF1, CLEC4E, SLC33A1, CSF3, IL13, ERCC3, ATP6V1H, SIRT1, NCOA6, TNFSF11, PSMB9, NCOA5, NF1, IFITM2, FLT1, PSMB8, TPD52, PRKAR2B, IKZF1, LSM7, IRF4, SDC2, PROCR, CD36, IQGAP1, IL17RC, FCER2, THBD, BUB1B, MDM2, EIF3J, CCR1, MAP2K6, MAL, ECH1, AIG1, BCL3, FES, HDC, CSTF3, SAMD9L, PRKAR1A, BORCS5, TNFRSF10C, KRT24, FBXO7, YDJC, TRIP6, CHD4, TAF5L, ITGAL, LAMP2, BIRC2, BIRC3, ST3GAL5, GMPPB, PTPN2, DAXX, CCL27, SCNN1A, TNFSF12, CEACAM1, ADCY7, ABL1, EBI3, NKIRAS2, CSK, RNF126, KIR2DL3, DOK3, CSF1R, FOSL2, SNRPD2, CARD8, IFNA8, ADRB3, ARPC2, KIR2DL4, SOCS3, NOS3, NOD2, PTGER4, IGF2BP3, CD3D, COL1A1, PDLIM4, CCR5, TNNI2, ST14, ZNF385A, EHHADH, TAPBP, PTPN11, IFI6, SLC45A1, NAIP, IP6K2, KSR1, CD14, MAP3K2, TNFSF13, CASP8, DHX38, GLDC, CBL, TLR4, GPR25, IL33, CSNK1D, FCAR, E2F4, PPIG, UQCC1, TNFRSF13B, GNAI2, ATF6, GBP5, SLC15A4, RIT1, SLC15A2, VTCN1, PRXL2B, PPBP, EGR1, NLRP1, SALL2, CD3E, CFH, INPP5B, REV3L, UFD1, PDPN, MARCO, CLEC5A, HSPA5, FADS2, KCNJ2, CCL22, CFD, RETN, ATP6V0A1, CCR8, CREM, CXCR6, MST1, CASP10, POLR1D, ADA, TATDN1, TXN, ANXA5, H2BC5, TAP2, ACLY, TNFSF10, H4C8, DIABLO, ID1, IL15RA, IFNL3, KRT10, SLC3A2, IL16, VCL, NEO1, RAD51B, HHEX, OAZ1, BTC, APOBEC3B, FBXW11, BIRC5, CUL1, HMOX1, RBPJ, CD1C, PIK3R2, LRR1, BABAM1, EP300, GCG, CTNNB1, F3, AQP2, SAMD9, FUT2, RPSA2, ITPKA, KIR3DL2, SIGLEC1, CTSW, CRLS1, IL12RB2, MAX, TCF7L2, TEC, CCL2, NCOA3, IDO1, CCDC60, ZNF683, MCM2, CRTC3, KLF10, KIR2DS2, G6PC1, NCR3, ELF3, SLC27A5, CD8B, SERPINH1, HES1, PLP1, SLC44A2, EPSTI1, UBE2E3, EOMES, JUN, STXBP2, DUSP4, CCL15, TOP1, IL7R, LY96, IFNGR2, THAP7, MTMR3, CALM3, NLRP2, IL6R, DPP4, PSMC5, BCL2L1, IMMT, SH2D1B, MSTO1, PYCARD, TRIM21, C5, IL12A, RELA, MS4A2, AKT2, RIPK2, GRN, APOA5, CCL20, TGFA, H4C5, ELANE, TCF4, TMEM176A, PLCG2, CIDEA, TLR1, ITGA2B, SOCS1, TIGIT, CD6, TNS1, LOXL1, C7, TFDP1, PPP2CA, IL4, RFC4, G3BP1, PDCD1LG2, MYD88, IL12B, SP3, GZMH, IRAK3, DUSP1, IL22, VILL, TCL1A, ADORA2B, FLT4, CARD14, TNFSF14, JAG1, CD40, C1QB, GSDMA, CEBPD, PTPRC, REL, OR5B21, IL36G, TNFRSF6B, TRIM22, LGALS3, IL2RG, TGFBI, PCSK7, ADORA1, IL17B, ACIN1, ITIH4, MMEL1, MAPK6, SPPL2B, PIAS1, PRF1, IL4R, CTSH, HMGB2, HLA-DMA, OASL, VCAM1, CREBBP, SP100, CCNB1, NKX2-1, NRDE2, SLAMF8, EIF4A2, MPV17, ADGRE5, TXNDC9, DNMT1, NDFIP1, CCL19, ICAM4, ESR1, TNFRSF13C, IRF7, CXCL5, CDKN2C, UCN, ARF5, PMPCA, SUCNR1, CYBB, ADAM10, KRAS, PPARGC1A, TNFSF13B, MSRB2, PRDX5, PDX1, ALOX5, RAG1, CIITA, EFR3B, SPATS2L, TNC, TGS1, LIX1, ITGA2, SFN, LY9, IFNA1, LYZ, GSDMD, GALC, CDK11B, ANTXR2, TLR8, CASP2, IL5, MAD2L1, TUBB, ZBP1, C1QTNF6, PRMT5, MPDU1, PRKCH, CYP1B1, IL20, ITGA11, IL36B, KIT, TOLLIP, DDX41, CAMP, BCL2A1, RAG2, CELF1, SELENBP1, TRA2A, STAT3, IFI27, BIN1, AQP9, CD9, JAK3, PPARA, TTN, SYK, SPEN, IRF3, CLEC16A, KIR2DS4, XCL1, SLC10A4, SERPINB1, CD34, CD79B, CDC14C, CEACAM6, ANGPTL4, CPT1A, CD4, F2, TNFRSF10B, BAZ2B, ODF2, SDC1, APC, PTPN18, PDPK1, SPTAN1, CDC20, EIF3CL, IL9, CYP51A1, PANX1, CDC42, RAB4A, GSDMB, SLC2A4, TRAF4, CRLF2, CCR6, RALBP1, ABCC5, ITPR3, IFIT1, PPRC1, LAT, IKBKB, NUDT1, FABP4, HSP90AB1, STAT5B, IL7, MAPK12, H3C8, ATG101, SRC, ADAM12, MEF2A, SKP1, PNMT, ACOX1, IMPDH2, NXPE4, DLD, KIR3DS1, RAC2, VDR, CAVIN1, RPS6KA4, KRT5, BAX, DBP, IKZF2, ORAI1, TRIM8, IKBKE, SAR1B, ACOT13, SMARCD3, TSFM, DCLRE1B, CTDP1, FAS, NRP1, MAPK9, ITGB1, CXCL12, NFKBIL1, IFNAR2, NFE2L2, TNFRSF12A, FGR, TNIP1, HLA-E, IL6, ACVR2A, KIF22, CREB3, SPRY4, IFI16, ERBB2, PROSER2, ACSL5, STXBP1, KLRD1, FER, LTB4R, NR2F1, TRIM14, SORBS1, MLYCD, SOCS5, MMP1, UBE2D1, PF4V1, CD44, NCR1, TSHR, ENPP1, SERPINF2, ITGA4, FCGR2B, INSR, CD247, IGFBP1, BATF3, ETV7, ILF3, TNFRSF1B, MAP2K1, SERPING1, PRXL2A, TNP2, IL17C, MAPK15, MEFV, CISD1, CIMAP1B, EDEM3, IFIH1, SHMT1, CD79A, PTGDR2, MAP4K1, ATG9A, MXD4, LBP, BIRC6, CYP4A22, NCOR2, ACOT2, C8A, IL10, SCGB2A1, CD48, GCLC, MMP10, ACKR2, TLR3, FABP6, BLTP3A, PDGFB, RTKN2, TG, TXNDC11, TBX21, BASP1, SOCS4, ACE, CENPO, EXOC2, HSPA6, PYGL, KIR3DL3, PLK3, PDGFRA, RNASET2, RAMP3, PSTPIP1, EVI5, RXRB, TCF7, RPL5, ATF2, FYN, ACSL6, BCL6, MR1, SMN2, TRAF2, POLR3D, CFP, CCL11, HGS, IRAK2, LPL, NARS1, CCL8, MMP16, CXCL8, FGD2, SERPINE1, CTSG, TBC1D10B, TNFRSF8, EEF1G, CGAS, PIP5K1B, HSD11B1, MAPK7, GSTP1, MAML3, BTK, ELK1, TMED7-TICAM2, GCOM1, BLK, CCL14, HLA-C, SPIB, STK11, SP110, TRIM35, POU2F1, CASP3, TNFAIP8, PDCD1, PI3, TNFRSF11B, CCL3, BMP8A, GPD1, STAT4, RIPK1, IL5RA, CDC14B, FPR1, ST6GALNAC1, LIF, FCGR1A, GZMK, SLC22A4, AP1M1, TMT1A, MMP7, ZBTB38, ZDHHC2, LCK, TXNDC5, ALAS2, P2RY10, SPI1, CCDC88B, CXCL9, LTB4R2, RGS14, CD160, SHC1, PLCB1, PRL, HLA-DQA1, IL31RA, IFNK, EGR2, CDC37, AP2A2, EIF3C, STAT6, PCSK5, ABCC2, TNFRSF11A, DNM3, BCR, HNF4A, ATF4, PPIL4, LTBR, MAP4, RIGI, HPGD, CISH, HLA-DQA2, PAK1, DYNLL2, SMN1, MAP3K4, CR2, HTT, CDK2, BABAM2, MACROH2A2, LIME1, DLL1, CAMK2G, TYK2, IL2RB, CEACAM8, NOS2, RASIP1, ARG1, PRKN, THRB, IL23R, P2RX4, TMEM50B, TICAM2, MLH3, TGFB1, CYP27A1, PTPN3, CD5, PDRG1, TGFBR3, HNF1B, RUNX3, IPMK, ADORA2A, SPHK2, FCGR3B, XIAP, SIGIRR, COPS5, RBM17, CEBPA, CTLA4, ITGA5, NRG3, TLR10, IFI44, GMPR, PRKAR1B, MAPK1, APELA, AICDA, PSME1, TGFB2, CDKAL1, IRS1, TSC2, THADA, CSF1, TNFRSF25, METTL1, FABP3, CXCL6, LSM1, ACTG2, SMAD1, OSM, NTF3, FABP1, MBL2, SLC22A5, TIMP2, FGL2, CIDEB, DLL4, EZH2, GRHPR, ENTR1, ITK, CD8B2, PRKACA, SMAD2, ALPL, TAX1BP1, ACAA2, MTF1, SYNJ2, ANXA3, IFNE, CD274, STAU1, PSMA3, LRRC32, H3C10, EIF4EBP1, CCL13, SANBR, ETS1, JAK2, RTEL1, CLEC4D, SIPA1, NUPR1, EPHA1, NR1I3, TRAF5, ITGA6, TNFAIP2, SNRPF, DHCR7, NFIL3, CD226, MTOR, SLC11A1, AGAP2, ACOX3, IL18R1, BTNL2, EIF3B, STAT1, CLEC2D, RALB, PIK3R1, NR4A2, GZMM, EEF1A1, S100B, CCL26, CTSD, G0S2, PRDM2, SOD1, STRAP, ATP2B4, SKIL, IL22RA2, CD244, HSPA8, F8, CDH5, DVL2, CNTFR, CTDSP1, FCGRT, CXCR4, PBK, RNASEL, MED12, LILRB1, RPS6KA2, ATP2A2, SMURF1, MTA1, C5AR1, TNFRSF10D, DFFB, CD52, RORC, IFNA16, CXCL10, DTX3L, PCGF2, USP4, UBE2S, SYNGR1, MXD3, ADM, ARF1, SLC7A5, TBP, TNFRSF4, JUNB, IRF8, PPP2R5D, APOBEC3G, RAF1, MCL1, KLRF1, EDC4, GUSB, MMP12, TRIM68, MME, CXCR5, CFB, CSF2RA, ALOX15, LTB, CD27, ELMO1, PPP2R3B, MERTK, TNFRSF1A, C6, LAMTOR3, IFIT3, HERC6, HLA-DPB1, TANK, PRKD1, BACH2, PSMB10, ERRFI1, TP53INP2, REPS2, ZGPAT, HLA-DRB1, RERE, CD74, ME1, CHD9, AIM2, MAPK3, NMT1, ATF1, CGA, SH2B3, BLNK, FCRL2, DFFA, F11R, IL18BP, IMPDH1, FBXL19, LIFR, MAP2K4, GZMA, AKT1, CXCL13, NDUFAF1, NOTCH2, AQP1

Column: jjad084_suppl_supplementary_file_s1.xlsx-IBD_Genes-ABI1
Caption: were present on a remapped list of genes identified as false-positives in diagnostic genomics23 [**Supplementary File 1**]  Click here for additional data file
Genes (612): GBA1, TRNT1, SFMBT1, MUC1, ADA, SEC16A, TUFM, RASIP1, SLC37A4, SLAIN2, LAT, GC, PRKCQ, DUSP29, RUNX3, ATXN2L, SYK, RASGRP1, IL10RB, PRDM1, ANTXR2, MICB, BTK, DENND1B, INPP5E, MVK, MASP2, CTLA4, F5, ETS1, ATG16L1, BCKDK, CCL7, EPCAM, MXRA8, CAVIN1, MAPRE1, EFNA1, SENP7, FBXL20, TET2, ARFGEF3, SLAMF8, TSPAN14, DSE, TMEM230, COL7A1, PTGIR, GPR25, STIM1, INKA1, NOTCH1, IL2RB, NSG2, CEP43, PRMT7, SDF4, BAK1, C4B, HPS4, CCDC146, DAP, IKBKG, FERMT1, CYBC1, STAT3, MAP2K6, FOXD1, MYRF, PRRC2A, AKAP11, RPS18, ZBTB24, NFAT5, C17orf67, STMN3, ARPC1B, HDAC7, G6PC3, PTPRK, WAS, CNTRL, ADO, HLA-C, UPK3A, TLR4, ENTR1, SHC1, MUC19, IKZF3, IL6R, ETS2, ERAP2, CXCL5, PDSS1, ACO2, SMAD7, TAF8, MEI1, CDYL2, ADCY3, ENTREP3, PLA2R1, SBSPON, KAT8, PIM3, TYMP, STAT1, EPHB4, HORMAD2, CAMK2A, NDFIP1, CCND3, POLA1, FTO, SOX11, RAG1, ATRAID, CCNY, FCHSD2, CAPN10, FUBP1, BACH2, IL10RA, WIPF1, KIF21B, MMEL1, LNPEP, BTBD8, ZNF831, STXBP3, CERKL, ALDH2, GSDMA, TGFB1, PYGO2, WDR6, ZAP70, IPMK, NFKB1, NCF1, IL2RG, KEAP1, GUCY2C, GIGYF1, PRRT1, CCDC88B, ZC3H12C, GPR183, FADS2, PDE4A, TEF, SLC9A8, SNAPC4, FIBP, FAM171B, POFUT4, PRXL2B, TH, ITLN1, SLC39A11, SP140, CD96, TUBG2, INSL6, PLA2G4A, ADCY7, SEC24C, CDH3, THADA, NOTCH4, ADA2, MRPL20, ZNF300, SLC22A23, PTPN22, TCERG1L, LIG4, OR1S1, MAGI1, FAM177A1, ITCH, FOXP1, IL17REL, LIME1, PRKCB, SLC26A6, TDRD10, TRAF3IP2, STIMATE, FOXO3, XIAP, ABCB4, EFCAB13, GPR18, HFE, PLAU, SUFU, DUSP16, LSP1, CASP8, RGS14, RTEL1, CTSW, ANKRD55, POLR3H, BORCS7, IMPG2, PGAP3, ERN1, OTUD3, NLRC4, IRF5, DAGLB, ZPBP2, PRXL2A, CDC37, SPNS1, CD55, PTK2, CCL2, PLCG2, EEF1AKMT2, RIPK1, ITGA4, PTEN, LGALS9, FOSL2, ICAM5, NR5A2, GAL3ST2, RPS6KB1, SATB2, TNFAIP3, NCF2, ITIH4, DOCK8, GDF5, PGLYRP4, NEU3, IL12RB2, NOD2, CYLD, NUDT15, VWA1, UBE2L3, TRIM22, AMT, CUL1, TIMM10, MUSTN1, NICN1, EIF3C, CCL8, LACC1, PPP2R3C, SLC7A10, INKA2, FUT2, PLCB3, IL18RAP, C1QTNF9B, INSL4, CXCR5, TMEM17, ACTA2, CYTH1, MTIF3, CTIF, RMI2, CD40, ELF1, RPS6KA2, HLA-DQB2, CAMK2G, NTN5, TOM1, SLC9A3, SLC68A1, DNAJC27, EIF6, IRGM, P4HA2, CCHCR1, CCL11, LPXN, ZFP36L1, KSR1, CISD1, ERAP1, GSDMB, TNFRSF18, AKR1E2, TNFSF15, GPR65, PUS10, GCKR, PVALB, TM9SF4, CYBA, FCGR2B, STX4, MAMSTR, HLA-DRB5, CCDC82, HLA-B, NOS2, SETD1A, TNXB, IL21, SMAD3, OSMR, ATG5, NPEPPS, CD6, SLC50A1, APEH, JAK2, CD244, SACK1C, HOXA1, ATF6B, IFNGR2, PSORS1C2, RNF123, MLN, UQCR10, CDC42SE2, IRF8, ANKZF1, ATG4C, CYP21A2, SLC22A5, PMM1, NCKIPSD, CFB, NPC1, RSPO3, C1orf141, POU5F1B, NDUFAF1, HLA-DQB1, FOS, UBAC2, C4A, CARMIL2, MMP24OS, SKIC3, CCDC116, LAMB1, ZNF668, IGFBP3, BLTP1, MOSPD3, UBA7, DOK6, CXCR2, CFL1, GPR35, IL33R, DEMA1, FAS, LCE3D, LTBR, ICOS, RAVER1, SPMIP7, FCGR2A, DLD, IHO1, PER3, CD3G, FZD4, CCDC122, RNFT1, VAMP3, BANK1, FCGR2C, TEP1, IL2RA, RIC8B, SULT1A1, EDN3, SHOC2, TTC7A, UBASH3A, CENPO, RAG2, OCIAD1, GRID2IP, GALC, CDH13, USPL1, ADAM17, SH2D1A, MBTPS1, MEFV, CELSR3, IL1R1, ASAP2, SLCO2A1, ATXN2, CD226, PROCR, SBNO2, RBM6, EFEMP2, NOX1, ORAI1, MUS81, POLR2E, LY75, D2HGDH, MAML2, HPS6, SNX32, TNFRSF14, MST1, SULT1A2, SLC26A3, TCF4, MALT1, CCL20, TTC34, TRIM8, NUPR1, B3GALT6, RIBC2, UQCC2, TYK2, TMEM50B, CCR1, IFIH1, SCAMP3, THBS3, SNN, TGFBR1, RORC, NFATC1, SLC22A4, HLA-DQA2, VWA7, MAP3K8, IFNLR1, FEN1, CCR3, TRPC4AP, AS3MT, DKC1, TMEM258, SEMA6D, SLC67A2, UQCC1, TGFBR2, CXCR1, MICA, ORMDL3, HLA-A, IL27, NIPSNAP1, STK11, CYBB, NPIPB7, THEMIS, BTNL2, TBKBP1, CRTC3, PIK3CD, DESI1, STAT4, PHACTR2, CARD9, DNMT3A, NUP188, LCE3E, CCNL2, NAGLU, KDELR2, IL18R1, PF4V1, ARFRP1, PIK3R1, TAB2, LRBA, SKIC2, TNFRSF6B, NXPE1, B3GNT2, ZBTB12, HLA-F, CDKAL1, SBK1, BAG6, NRBP1, PNKD, DCLRE1C, MXD3, JAZF1, GPX4, MAP1LC3A, CD28, SKAP2, DDX39B, SNX20, WNT2, IRF4, NPIPB9, ADAM30, CALHM6, SH2B1, RANGAP1, LCE3A, NOTCH2, ITGAL, HPS1, ITGB2, PPP5C, HES1, LPP, NFATC2IP, GATD3, RDX, AHR, SIRT1, LEMD2, CARD8, ADAM15, BCL9L, RNASEH2C, CLN3, ANKRD65, PLCL1, GLYAT, CHP1, NCF4, ITPR3, IRF2BP2, POU5F1, TMBIM1, UTP20, ZGPAT, KRTCAP3, ATAD3C, SIRAL2, IRF6, LITAF, TRIP6, ZNF366, RFT1, IGFBP1, DNMT3B, IL7R, IL19, ARHGEF2, MEIKIN, CREM, SH2B3, IL10, INAVA, TNIP1, ALPI, DGKE, BSN, SYNGR1, RIT1, IL23R, LRRK2, HHEX, PTPN2, COMMD7, SGF29, TRAF3IP3, GNA12, CEP72, ZNF365, HLA-DQA1, FOXP3, PARK7, BRD2, TNFRSF1A, PPP1R14B, HSD3B7, HSPA1L, AMZ1, ZFP90, INTS11, HLA-DRB1, SLC10A4, CD40LG, STXBP2, TUBD1, RNF114, FADS1, EMSY, PPM1G, RNASET2, TPPP, C2, ZMIZ1, STX1B, SLC60A2, AICDA, MTMR3, SMURF1, DOP1A, DOCK2, RYR2, NDST2, UBE3D, KIR3DL1, KPNA7, CPEB4
